Paper: PMC11648003
Gene lists read by software from the paper's tables and supplementary files (Rummagene). Names were converted to human gene symbols, whatever the organism studied; row order is not kept.

Column: JCMM-28-e70269.nxml-TABLE_2-Gene; JCMM-28-e70269.nxml-TABLE_3-Target
Genes (11): CCL2, CDK1, CXCL1, CXCL10, FOS, ICAM1, IL1R1, MYC, PTGS2, RB1, TLR4
